Paper: PMC4640174
Source: Rummagene, which extracts columns of genes from supplementary tables. Genes are given as human symbols even where the study used another organism, and not in the table's order.

Column: v1.xml-Table_1-Unnamed_0
Genes (8): ANK2, CACNA1C, KCNE1, KCNE2, KCNH2, KCNJ2, KCNQ1, SCN5A

Column: v1.xml-Table_1-Unnamed_1
Genes (7): ANK2, CACNA1C, KCNE2, KCNH2, KCNJ2, KCNQ1, SCN5A
